Paper: PMC8803743
Source: Rummagene, which extracts columns of genes from supplementary tables. Genes are given as human symbols even where the study used another organism, and not in the table's order.

Column: zookeys-1083-089-s001.docx-0-Unnamed_0
Caption: the temple of Confucius flower and wood fish market, Nanjing city, Jiangsu province, China (32°0'27.**1**)  COI sequences of Corydorasaeneus and C.paleatus Tables S1–S4, Figs S1–S4
Genes (10): MT-ND3, MT-ND5, MT-ND2, MT-ND1, MT-CO3, MT-ND4, MT-ND6, MT-CO2, MT-CO1, MT-ND4L
